Paper: PMC11313889
Source: Rummagene, which extracts columns of genes from supplementary tables. Genes are given as human symbols even where the study used another organism, and not in the table's order.

Column: molecules-29-03531.nxml-Table_1-Unnamed_2
Genes (32): ADRA1A, ADRA1B, ADRA1D, ADRA2A, ADRA2B, ADRA2C, AOC3, CA1, CA2, CA9, DHFR, F10, F2, HRH3, HRH4, HTR1A, HTR1B, HTR1D, HTR2A, HTR2B, HTR2C, HTR3A, HTR5A, HTR6, HTR7, IDO1, NISCH, NOS1, NOS2, NOS3, PLAU, S100B
